Gene lists read by software from the paper's tables and supplementary files (Rummagene). Names were converted to human gene symbols, whatever the organism studied; row order is not kept.

Genes (18): ACSM3 ANXA1 APOA2 ATP8B2 CFAP210 COL3A1 EIF2AK2 EYA4 GLB1L2 MFSD12 NBR1 PARP9 PGAM2 RAVER2 SBF1 SCN5A SLC20A2 TEX11
Column: evs123.pdf-9-Gene

Genes (33): AK8 ALDH3A1 ANXA1 APOLD1 BCAP29 CDADC1 CDH23 COL3A1 DSG1 EYA4 GLB1L2 GLO1 GTSF1 KLK10 MED24 MRI1 NGLY1 NOSTRIN NR1I3 PFKFB1 PITHD1 PLA2G12B RADX RELCH RGS14 SERPINE1 SLC10A2 SLCO4A1 SPINK5 TEX11 TLX1 TM7SF2 VSIG8
Column: supp_evs123_Supplementary_Table_1_Primers.xls-out-Ensembl_Gene_ID
Caption: Supplementary Data

Genes (19): ACSM3 ANXA1 APOA2 ATP8B2 CFAP210 COL3A1 EIF2AK2 EYA4 GLB1L2 MFSD12 NBR1 PARP9 PBRM1 PGAM2 RAVER2 SBF1 SCN5A SLC20A2 TEX11
Column: evs123.nxml--Gene
Caption: only three genes (APOA2, ANXA1, and ATP8B2) showed evidence of PSSs. As presented in **table 2**  Some Functional Domains Located by the Dolphin Positively Selected SitesAPOA2ANXA1ANNEXINATP8B2ACSM3C2orf77COL3A1EIF2AK2EYA4GLB1L2Glyco_hydro_35MFSD12NBR1PB1PARP9Appr-1"-p processing enzymePGAM2pgm_1: phosphoglycerate mutase 1 familyPhosphoglycerate mutase familyRAVER2SBF1SCN5ASLC20A2TEX11

Paper: PMC3595024
